Gene lists read by software from the paper's tables and supplementary files (Rummagene). Names were converted to human gene symbols, whatever the organism studied; row order is not kept.

Genes (21): EMD BAG3 CRYAB DSG2 ACTN2 JUP CSRP3 DSP CTF1 CASQ2 GLA CALR3 CAV3 JPH2 GATAD1 ANKRD1 DSC2 DTNA ACTC1 DES FHL2
Column: v1.xml-Table_2-ABCC9

Genes (21): PRDM16 PRKAG2 MYL2 MYPN MYLK2 MYOZ2 PTPN11 LMNA NEBL MYBPC3 RBM20 MYL3 LDB3 SCN5A MYH6 LAMP2 MYH7 RYR2 PKP2 PLN NEXN
Column: v1.xml-Table_2-LAMA4

Genes (11): TNNI3 TPM1 TNNT2 TTN TNNC1 TCAP TRDN TMEM43 TGFB3 TMPO VCL
Column: v1.xml-Table_2-SGCD

Paper: PMC8373803
